Paper: PMC8251931
Gene lists read by software from the paper's tables and supplementary files (Rummagene). Names were converted to human gene symbols, whatever the organism studied; row order is not kept.

Column: AGE-52-375-s003.docx-0-Gene
Caption: functional genes and signaling pathways associated with the fleece traits in cashmere goats (Table **S2**)  Table S2 Descriptive statistics of fleece traits in Inner Mongolia cashmere goats  Click here for additional data file
Genes (16): CAMTA1 CD44 CEP89 CMAS FBF1 FGF12 GALNTL5 NDUFA8 POLN RAD51B SEMA3D SHC3 SOX5 SPHKAP TACC3 TAPT1
